Paper: PMC7748153 (part 5 of 6)
Source: Rummagene, which extracts columns of genes from supplementary tables. Genes are given as human symbols even where the study used another organism, and not in the table's order.

Column: pone.0242773.s044.xlsx-s25_genelists_overlap-A1C
Genes (38): ADAMTS1, ANXA2, ATF3, AXL, B3GALT1, BTG2, CAVIN1, CD99, COL4A5, COL4A6, DDX3Y, EIF1AY, FBXL7, FSTL1, GEM, ITGA2, KDM5D, KIF26B, LGALS3BP, MSN, NLGN4Y, PCDH11Y, PDLIM1, PLAT, RPS4Y1, SDC2, SDCBP, TAGLN2, TCF19, TCIM, TMSB4Y, TROAP, TSPAN6, USP9Y, UTY, VCAM1, VWF, ZFY

Column: pone.0242773.s044.xlsx-s25_genelists_overlap-AMY
Genes (25): AKAP12, APP, CD99, CNR1, COL4A6, DDX3Y, EIF1AY, ELAPOR1, EMX2, KDM5D, KIF3A, MPPED2, NLGN4Y, NRP1, PALMD, PCDH11Y, RPS4Y1, SHTN1, TBL1Y, TKTL1, TMEM132B, TMSB4Y, USP9Y, UTY, ZFY

Column: pone.0242773.s044.xlsx-s25_genelists_overlap-CBC
Genes (45): ASMTL, CA12, CAV1, CCND2, CHST7, COL4A2, DDX3Y, EIF1AY, ERF, ESAM, FN1, FREM2, FZD1, GASK1A, GPC3, KDM5D, LITAF, LRRC10B, MALL, MYCBP, NLGN4Y, NMB, NOTCH3, PCDH11Y, PCDH8, PCSK6, PDPN, PROCR, RAMP3, RPS4Y1, SEMA3E, SIRPB1, SLC12A4, SLC16A3, SMCO4, SOX8, SRY, TBL1Y, TMSB4Y, TNC, USP9Y, UTY, WNT11, WNT5A, ZFY

Column: pone.0242773.s044.xlsx-s25_genelists_overlap-DFC
Genes (75): ANGPTL2, ARHGEF39, ATF3, C1QTNF5, CD82, CD99, CDCA2, CDH12, CDH4, CDT1, CENPA, CMTM3, COL4A2, COL9A3, CYYR1, DDX3Y, DMRT3, DPPA4, E2F8, EIF1AY, EMP2, EOMES, EPHB4, ETV5, FGFBP3, FKBP10, FOLH1, FSTL1, GPX8, HBA2, HBM, HBZ, HDAC9, HES6, HMG20B, HSPB1, IL32, KCNE4, KDM5D, LOXL1, MDFI, MFAP2, MRC2, MSN, NCAPG2, NFKB2, NHLH1, NLGN4Y, NXN, PCDH11Y, PDPN, PIMREG, PLAT, PLAUR, RAD51, RPS4Y1, SERPINH1, SIX5, SRY, SYDE1, TBL1Y, TCF19, TEAD4, TGIF1, TMSB4Y, UBE2S, USP9Y, UTY, VCAM1, VCL, WDR76, WIPF1, WSCD1, ZFY, ZIC3

Column: pone.0242773.s044.xlsx-s25_genelists_overlap-HIP
Genes (68): ADGRF5, AMBN, ANGPTL1, ANXA3, ASS1, ATF3, C1QTNF1, CA2, CD302, CDH5, CDH6, CFH, CLDN1, COL1A2, COL4A1, COL6A3, COL9A3, DDX3Y, DKK2, EDNRA, EGFLAM, EIF1AY, EPAS1, ETS1, FBN2, FN1, FRZB, GPNMB, GPR143, KDM5D, KLHL4, LRRC32, MPPED2, MYL9, MYLK, MYO1B, NID1, NLGN4Y, PAPSS2, PBX3, PCDH11Y, PRG2, RASSF3, RNF217, RORB, RPS4Y1, S100A4, SELE, SEMA5A, SERTAD4, SLC7A11, SRY, TAGLN, TBL1Y, TBX18, TES, TGM2, TIMP3, TINAGL1, TMSB4Y, TTR, USP9Y, UTY, VGLL3, VWF, WWTR1, ZFY, ZNF536

Column: pone.0242773.s044.xlsx-s25_genelists_overlap-ITC
Genes (286): ABHD3, ABHD4, ABTB2, ACADVL, ACSBG1, ADGRL2, ADGRV1, ALDOC, AMT, ANXA6, APBB2, ARHGEF26, ASAP3, ASF1B, ATG10, ATP1B1, AXL, BCAN, BMP7, BRD4, BTBD17, C1QL2, C1orf226, C2orf72, CALD1, CAPG, CASP6, CBLN2, CCDC136, CCNA1, CD99, CDC45, CDH20, CDH23, CDH4, CDKN2C, CELSR1, CENPF, CHAF1B, CHD1L, CHRM3, CIT, CLSPN, CNGA3, CNMD, COL26A1, COL4A5, COL4A6, CRB2, CREB5, DAPK2, DDX3Y, DENND2A, DIPK1C, DNMBP, DRC8, DUSP10, DUSP16, DZIP1, E2F1, E2F8, EBF4, ECI2, EDNRB, EEPD1, EFHD1, EFHD2, EGR3, EIF1AY, EIF5B, EMX2, ENC1, EOMES, EPHB3, ERF, ESPL1, ETV5, FAM107A, FAM111A, FAM131C, FBXL7, FBXO27, FBXO32, FGF10, FGFR2, FGFR3, FGFRL1, FKBP9, FLNA, FOXN4, FXYD7, FZD8, GAB1, GABRA5, GAREM2, GATM, GDPD2, GINS4, GLDC, GLI1, GLI2, GLI3, GLIPR2, GOLIM4, GRM4, GSTM5, GULP1, GYG2, H2BC13, HDAC1, HEG1, HEPACAM, HEPN1, HMGN3, HOMER2, HOPX, HSPA2, HSPB1, IGSF11, IMPDH1, INPPL1, IQGAP2, IQGAP3, ITGA2, ITGA6, ITGB5, JPT2, KCNJ10, KCTD16, KDM5D, KHNYN, KIAA1958, KIF18B, KIF19, KIFC1, KLF15, KLHDC8A, KRABD2, LAMB2, LDLR, LGALS3BP, LIPG, LITAF, LMO4, LOX, LOXL1, LRIG1, LRP4, LRRC10B, LRRC4C, LRRTM3, LTBP1, MAOB, MDK, MEGF10, MFGE8, MKI67, MLC1, MMAB, MMD2, MOXD1, MRC2, MSI1, MSN, MT2A, MT3, MXD3, MYH10, MYH9, MYO10, MYO6, MYORG, NASP, NCAPG2, NEUROD1, NEUROD4, NEUROG1, NFATC4, NHERF1, NHLH1, NLGN4Y, NMU, NOG, NOTCH1, NOTCH2, NOTCH3, NPAS2, NPEPL1, NRG1, NRP1, NT5C, PALLD, PARD3B, PBXIP1, PCBD2, PCDH11Y, PCDH7, PDE3A, PDGFD, PDLIM3, PDLIM7, PDPN, PEA15, PGM1, PHF19, PHLDA1, PLAT, PLCB1, PLCE1, PLD2, PLEKHA7, PLPP3, PLXNB1, PON2, PPP1R17, PPP1R1A, PRDM16, PROM1, PRR11, PSAT1, PTBP1, PTCH1, PTPRM, RAB31, RBP4, RCAN3, RECQL4, RELL1, RFX4, RGS20, ROBO1, RPH3A, RPS4Y1, RTL5, S1PR1, SALL1, SEMA5B, SEPTIN9, SHROOM3, SLC1A3, SLC2A10, SLC35F1, SLC4A2, SORBS3, SOX21, SOX3, SOX8, SOX9, SPAG5, SPECC1, SPRY1, SRI, SSTR2, STX10, SULT1C4, SYT9, TACC3, TAPBP, TFDP2, TGIF1, TJP1, TLE1, TMEM131L, TMEM132B, TMEM200C, TMEM74B, TMSB4Y, TMTC2, TNC, TONSL, TROAP, TTYH1, USP9Y, UTY, VAT1L, VEGFB, WDR62, WIF1, WLS, WSCD1, XRCC2, YBX2, YPEL4, ZFHX4, ZFY, ZSCAN1

Column: pone.0242773.s044.xlsx-s25_genelists_overlap-M1C
Genes (283): A2M, ACBD7, ACSBG1, ACSS1, ADAMTS1, ADTRP, AFF2, AKAP7, ANKFN1, ARHGEF26, ASF1B, ASPM, ATAD2, ATF3, ATP1A2, AURKA, AURKB, BBX, BLM, BMPR1B, BRCA2, BRIP1, BTBD17, BUB1, BUB1B, CAPG, CASP7, CCDC8, CCNB1, CCNB2, CCNJL, CD99, CDC14A, CDC25A, CDC25C, CDC45, CDCA3, CDCA5, CDCA7, CDCA7L, CDCA8, CDH20, CDHR1, CDK17, CDK2, CDT1, CENPA, CENPK, CENPM, CENPN, CFAP300, CIDEA, CKAP2L, CKS2, CNTLN, COL4A5, COL4A6, COL5A1, CPAMD8, CRYZ, CXCL8, CYBRD1, CYYR1, DDX3Y, DEPDC1B, DIO2, DNAH11, DRAM1, DTL, E2F1, E2F7, ECT2, EFHD1, EFNA4, EIF1AY, EMILIN2, EOMES, EPHA3, EPHA8, EPHB4, ETV5, FABP7, FAM107A, FAM181A, FANCD2, FANCI, FBXO5, FGFRL1, FKBP10, FOXM1, FST, FZD8, GALM, GALNT9, GAS2, GPC3, GPC6, GSX2, GTSE1, GULP1, H1-2, H2AX, HDAC9, HELLS, HEPH, HES1, HJURP, HS6ST2, HSPA2, HSPB1, HTR2A, IFI44L, IL33, ILDR2, IQGAP3, ITGA6, ITGB8, KCNE1, KCNF1, KCNJ10, KDM5D, KIF14, KIF15, KIF19, KIF23, KIF24, KIF2C, KIFC1, KNL1, LACTB2, LFNG, LGALS3BP, LGI2, LRIG3, LRP4, LRRC10B, LTBP1, MCM2, MCM3, MCM8, MDFIC, MEGF10, MELK, MFAP4, MIS18BP1, MOB3B, MRC2, MS4A4A, MTFR2, MXD3, MYBL1, MYBL2, MYH11, MYL4, NCALD, NCAPH, NEFM, NEIL3, NEK7, NEUROD4, NFATC4, NHLH1, NLGN4Y, NOG, NOTCH2, NR2E1, NRARP, NUF2, NUSAP1, NXPH3, OAF, ODAD2, ORC1, PARD3, PARM1, PARP4, PARPBP, PAX6, PBX3, PCDH11Y, PCSK1, PDE6H, PDGFD, PDGFRL, PDLIM3, PHGDH, PHLDA1, PIMREG, PKN3, PLBD1, PLOD2, PLPP3, PLXNA4, PMCH, POC1A, PPP1R17, PPP1R3B, PRC1, PRRX1, PSAT1, PTTG1, RAD51, RAD51AP1, RERG, RFX4, RGS16, ROR1, RPS4Y1, RUMY1, S100A4, S1PR1, SDC4, SEMA3E, SFRP2, SGO2, SHCBP1, SIX5, SKA3, SLC13A5, SLC1A3, SLC2A10, SLC4A4, SLC7A3, SLCO2B1, SMAD3, SMC4, SMOC1, SOX2, SOX21, SOX3, SPC24, SPC25, SPHK1, SPRR2G, SRPX, STAC2, STC1, STC2, STK3, STK33, STON2, STYXL1, SUCLG2, TACC3, TBL1X, TBL1Y, TCIM, TEAD1, TEAD3, TGIF2, TIMELESS, TIMP3, TK1, TKTL1, TLCD1, TMEM132D, TMEM221, TMEM47, TMSB4Y, TNFRSF10D, TNFRSF11B, TONSL, TPX2, TTYH1, TYMS, UBE2C, USP9Y, UTY, VCAM1, VEPH1, VIM, VXN, WEE1, WSCD1, YAP1, ZBTB42, ZDHHC22, ZFY, ZIC2, ZIC3, ZIC5, ZNF423, ZWINT

Column: pone.0242773.s044.xlsx-s25_genelists_overlap-MD
Genes (281): ABHD3, ABHD4, ADA, ADM5, AEBP1, AKT3, ALYREF, ANGPTL2, ANKRD9, ANLN, ANOS1, APC, APLNR, APOC1, APOD, ATP1A2, ATP2A2, ATP8A1, BAG3, BCAM, BGN, BRCA1, BTBD17, BTG2, C1orf122, CAMK2A, CAPG, CCND2, CCR1, CD248, CD63, CD9, CDC42EP4, CDH20, CDKN1A, CEBPB, CEBPD, CENPW, CIB1, CKS2, CLDN11, CLEC3B, CLU, CLYBL, CNGA3, COL13A1, COL1A1, COL1A2, COL6A2, CREB3L1, CRIP1, CSRP1, CX3CR1, DAB1, DBI, DCXR, DDX3Y, DEXI, DIAPH3, DIP2C, DOCK1, DOK1, DPM3, DRD1, DSN1, DTYMK, EBF1, ECI1, EDIL3, EFEMP2, EIF1AY, ELN, EMP2, ENO1, ENTPD3, EPDR1, EPHB3, ESYT1, ETV1, ETV5, EXO1, FAM20A, FAM234B, FAXDC2, FBLN2, FBLN5, FBXL17, FLRT3, FUCA2, FUZ, FZD9, G6PC3, GALM, GFRA1, GFRA2, GIMAP6, GPC6, GPD1L, GPR141, GPRC5B, GPRC5C, GRIA1, GRM3, GSTM5, GSTZ1, HES6, HLA-A, HLA-E, HMG20B, HMGB2, HOMER1, HOPX, HPCAL4, HS3ST4, HS6ST2, HSPB1, ID4, IFITM2, IFITM3, IGFBP6, ITGA6, JAM2, KCNAB1, KCNIP4, KCNK2, KDM5D, KIF11, KIF19, KIF22, KIF23, KIF3A, KIF4A, KPNA2, LAMB2, LGALS3, LGI2, LHFPL3, LIPG, LITAF, LRP10, LRRN1, LYPD1, MAD2L1, MAF, MAPRE2, MAT2B, MCUB, MGMT, MLC1, MOB3B, MRC2, MSN, MSRB3, MT2A, MYL1, NBEA, NCAN, NDNF, NECTIN2, NETO1, NHERF1, NLGN4Y, NMU, NR4A1, NTRK2, OIP5, OLFML2B, OLFML3, OR2L13, PACSIN3, PAQR8, PARP4, PARVA, PBXIP1, PCDH1, PCDH11X, PCDH11Y, PCSK2, PDGFD, PDLIM4, PDLIM7, PDPN, PDZD8, PEX2, PGM1, PHETA2, PIK3R1, PKP2, PLAUR, PLEKHB1, PLK1, PLPP3, PLTP, POLD4, POLR2L, PON2, PPP1R14A, PRDX4, PRELP, PROKR2, PRRC2B, PSAT1, PSMG1, PSRC1, PTGER3, RAD51, RARB, RCN1, RELN, RFPL1, RGS16, RGS8, RHOC, RLBP1, RNASEH2A, RND2, ROMO1, RPS4Y1, RXRA, SDC1, SDC2, SELENBP1, SEMA6D, SERTAD1, SERTAD3, SFRP1, SHANK2, SHC1, SHMT1, SIVA1, SLC1A3, SLC2A1, SLC35F4, SLC5A7, SLIT1, SNRPB, SOCS3, SPMIP6, SPOCK3, SPR, SPTBN1, SRY, SSTR1, ST8SIA6, STOM, SYT6, TCF20, TGFBR2, TIMP1, TLE4, TMEM131, TMEM196, TMEM47, TMSB4Y, TMTC1, TNFRSF1A, TNNT2, TPI1, TRHDE, TRIM47, TSC22D4, TSPO, TST, TTK, TTYH1, TUBA1B, TUBA1C, TUBB4B, UBE2C, UGT8, UQCC3, USP9Y, UTY, VCAM1, VEPH1, WNT5B, WSCD1, YBX3, YLPM1, ZFY, ZNF770

Column: pone.0242773.s044.xlsx-s25_genelists_overlap-MFC
Genes (638): ABHD3, ABHD4, ACBD7, ACSBG1, ACSF2, ACSS1, ACSS3, ACTN1, ADA2, ADAMTS1, ADAMTS9, ADGRA1, ADGRL2, ADSS1, AEBP1, AGTRAP, AIF1L, AK2, ANG, ANGPTL2, ANKFN1, ANKRD2, ANO5, ANOS1, ANXA11, ANXA2, ANXA5, ANXA6, ARAP3, ARHGEF26, ARID5B, ASF1B, ASPM, ATAD2, ATF3, ATOH8, ATP1A2, ATP1A4, ATP2B4, AURKA, AURKB, AXL, BBX, BCAM, BCHE, BCL2L11, BDH2, BEND7, BIRC5, BLM, BMF, BMP7, BMPR1B, BRCA1, BRCA2, BRIP1, BTBD17, BTG1, BTG2, BTN2A2, BUB1, BUB1B, C10orf105, C1QTNF5, C5orf34, CA14, CA2, CALD1, CAPG, CARD8, CASP7, CASQ1, CCDC8, CCNA2, CCNB1, CCNB2, CCNE1, CCNJL, CD164, CD248, CD82, CD99, CDC14A, CDC20, CDC25A, CDC25C, CDC42EP4, CDC45, CDCA2, CDCA3, CDCA5, CDCA7, CDCA7L, CDCA8, CDH12, CDH20, CDHR1, CDK1, CDK2, CDKN2C, CDT1, CENPA, CENPK, CENPM, CENPN, CENPO, CEP55, CFAP300, CHAF1B, CHRDL1, CHST14, CHST7, CHST9, CIT, CKAP2L, CKS2, CLDN10, CLIC1, CNGA3, CNN3, CNTLN, COL11A1, COL1A1, COL4A5, COL4A6, COL5A1, COL9A1, CPAMD8, CPQ, CPXM1, CRABP1, CREB3L2, CRISPLD1, CRYZ, CSRNP1, CSRP1, CTDSP1, CXXC4, CXXC5, CYBRD1, CYP39A1, CYREN, CYYR1, DAPK2, DCBLD2, DCHS2, DCXR, DDAH1, DDX3Y, DEPDC1, DEPDC1B, DEXI, DHRSX, DIO2, DIPK1C, DIPK2A, DLGAP5, DNAH11, DOCK1, DOK1, DPY19L1, DPY19L4, DRAM1, DSN1, DTL, E2F1, E2F7, E2F8, ECHDC2, ECI1, ECT2, EDIL3, EEPD1, EFHD1, EFHD2, EFNA4, EGFR, EIF1AY, ELN, EMILIN2, EMILIN3, EMP2, EMP3, ENOSF1, EOMES, EPB41L2, EPDR1, EPHA4, EPHB3, EPHB4, ERAP1, ESCO2, ESYT1, ETV5, EXO1, FAH, FAM107A, FAM111A, FAM114A1, FAM167A, FAM181A, FANCD2, FANCI, FAXDC2, FBLN7, FBN2, FBXO5, FGF19, FGF2, FGFR1, FGFR2, FGFRL1, FIGN, FKBP10, FOLH1, FOXC2, FOXM1, FST, FSTL1, FUCA2, FUOM, FZD1, FZD6, FZD8, GAB1, GAL, GALM, GAS2, GAS2L3, GATM, GDPD2, GGACT, GINS1, GM2A, GNG5, GOLIM4, GPC3, GPC6, GPR141, GPR50, GPRC5B, GPSM2, GPX8, GRAMD1C, GSTM5, GSX2, GTSE1, GULP1, GYG1, H1-2, H2AX, HASPIN, HELLS, HEPH, HES1, HJURP, HLA-A, HMGB2, HMMR, HOPX, HS6ST2, HSPA2, HSPA4L, HSPB1, HTR2A, ID4, IFI44L, IFITM3, IGFBP4, IGSF11, IKBIP, IL13RA1, IL33, ILDR2, INCENP, INHBB, IQGAP1, IQGAP2, IQGAP3, IRF2, ITGA6, ITGB1, ITGB8, ITPKB, JAG1, JAM2, KANK2, KCNJ10, KDM5D, KIF11, KIF14, KIF15, KIF18A, KIF19, KIF20A, KIF22, KIF23, KIF24, KIF2C, KIF4A, KIFC1, KLF15, KLHDC8A, KNL1, LACTB2, LAMA1, LAMB2, LAMP5, LATS2, LDLR, LDLRAD3, LFNG, LGALS3BP, LHFPL3, LIFR, LITAF, LIX1, LMCD1, LNPEP, LOX, LPAR4, LRIG1, LRIG3, LRP10, LRP4, LRRC10B, LRRC8C, LRRN1, LTBP1, LYPD6, MAGI1, MAGT1, MAP3K20, MASTL, MAT2B, MBNL1, MCM10, MCM2, MCM3, MCM8, MDFIC, MEGF10, MEIS1, MELK, MEST, MFAP2, MFAP4, MFGE8, MFNG, MGMT, MIS18BP1, MLC1, MMP14, MMS22L, MOB3B, MRC2, MS4A4A, MSN, MSRB3, MTAP, MTFR2, MTMR11, MXD3, MXRA8, MYBL1, MYBL2, MYH11, MYO10, NCAPG2, NCAPH, NDC80, NEIL3, NEK2, NEK6, NEK7, NEMP1, NEMP2, NEUROD4, NFATC4, NFE2L2, NHERF1, NHLH1, NKAIN3, NLGN4X, NLGN4Y, NMU, NOG, NOTCH2, NPAS3, NR2E1, NRARP, NSUN7, NUF2, NUSAP1, NXN, OAF, ODAD2, ORC1, OTOS, P2RY1, PABPC5, PALLD, PAM, PAQR8, PARD3, PARP14, PARP4, PARPBP, PARVA, PAWR, PAX6, PBK, PBX3, PBXIP1, PCDH11Y, PCDH18, PCLAF, PCSK1, PDGFD, PDGFRB, PDGFRL, PDLIM1, PDLIM3, PDLIM5, PDPN, PEX2, PGM1, PHGDH, PHLDA1, PIMREG, PIPOX, PKMYT1, PKN3, PLAT, PLBD1, PLCE1, PLEKHA7, PLIN3, PLK1, PLOD2, PLPP3, PLSCR1, PLSCR4, PMAIP1, PMCH, PMP22, POC1A, POGLUT3, POMC, PON2, POU3F2, POU3F4, PPP1R17, PPP1R3B, PPP1R3D, PRC1, PRELID2, PREX1, PRMT2IP, PRRX1, PRSS35, PSAT1, PTBP1, PTGR3, PTN, PTPRG, PTTG1, RAB32, RAD51, RAD51AP1, RAD54L, RASGRP1, RASSF8, RBPMS, RCN1, RCOR2, RDH10, RFTN2, RFX4, RGS16, RGS3, RHOJ, RHPN2, ROR1, RPS4Y1, RRM2, RUMY1, RXRA, S100A4, S1PR1, S1PR3, SASH1, SCARA3, SDC2, SDC4, SELENBP1, SEPTIN10, SEPTIN9, SERPINB1, SERPINH1, SFRP1, SFRP2, SFXN5, SGO1, SGO2, SHCBP1, SHMT1, SIRPA, SIVA1, SIX3, SIX5, SKA1, SKA3, SLC12A4, SLC12A7, SLC13A5, SLC15A2, SLC1A3, SLC2A10, SLC2A12, SLC2A4RG, SLC35G2, SLC4A2, SLC4A4, SLC7A3, SLITRK2, SMAD3, SMC2, SMC4, SMO, SNCAIP, SNX33, SOAT1, SOX2, SOX21, SOX6, SOX8, SPARC, SPC24, SPC25, SPHK1, SPR, SRPX, SRY, STC2, STK3, STK33, STK39, STOM, STON2, STXBP6, SUCLG2, SULT1C4, SYDE1, SYPL1, TACC3, TBL1X, TBL1Y, TCF19, TCIM, TEAD1, TEAD3, TENM4, TGIF1, TGIF2, THBS2, THNSL2, TIMELESS, TIMP1, TIMP3, TJP2, TK1, TKTL1, TLCD1, TMBIM1, TMEM123, TMEM132B, TMEM132D, TMEM140, TMEM170A, TMEM221, TMEM47, TMSB4Y, TMTC2, TNC, TNFAIP8, TNFRSF10D, TNFRSF11B, TNFRSF1A, TNNI1, TNNT3, TNS1, TONSL, TOP2A, TPX2, TRIB2, TRIM25, TRIP10, TRIP6, TSC22D4, TSPAN11, TSPAN6, TST, TTK, TTPA, TTR, TTYH1, TUBB6, TULP3, TWSG1, TYMS, TYW3, UBE2C, UNCX, USP9Y, UTY, VCAM1, VCAN, VCL, VEPH1, VIM, WDR76, WEE1, WIPF1, WSCD1, YAP1, YES1, ZBTB42, ZDHHC22, ZEB1, ZFY, ZIC1, ZIC2, ZIC3, ZIC5, ZNF423, ZNF521, ZWINT

Column: pone.0242773.s044.xlsx-s25_genelists_overlap-OFC
Genes (145): ABCA8, ADAM22, ADAMTS15, ADCY1, ADCY5, AFAP1, AHR, ANK2, ANK3, ANKRD12, ANKRD45, APOE, ASH1L, ASXL3, ATF3, ATP2B1, BIRC5, BPI, C3orf70, CADM2, CAPN6, CD99, CDC25C, CDC42BPA, CDH8, CDKL5, CHL1, CNNM1, CNTN4, COL1A1, COL1A2, COL25A1, COL2A1, COL4A1, COL5A1, COL9A3, COLGALT2, CRIM1, DGKI, DLG2, DLK1, DPP8, EFEMP1, EGFR, ELMOD1, EPAS1, ERC1, ETV5, FGFR3, FHDC1, FMOD, FN1, FOXP1, FRY, GABRB2, GAS7, GPR155, GPR63, GUCY1B1, HBZ, HIVEP2, HRH2, IPCEF1, KCNB1, KDR, KIF18B, LAMC2, LGR6, LIX1, LMO3, LMTK2, LONRF2, LPIN2, LUZP2, MAP1B, MAP2, MS4A4A, MYL3, MYL4, MYO5A, MYO9A, MYT1L, NETO1, NID1, NLGN4Y, NPNT, NR1D2, NR4A3, NUPR1, OLFML1, PCDH11Y, PCDH7, PCDHB11, PCLO, PDZD2, PHF24, PHLDA2, PLCB1, PLEKHA2, PLP1, PPP1R9A, PPP3R1, PRKAA2, PRKCA, PTPRD, PYGO1, RAB20, RMI2, ROBO2, RRM2, S100A6, SERINC5, SERTAD4, SHCBP1, SHISA9, SKAP2, SLC30A3, SLC6A1, SMG1, SMPX, SNX29, SOD3, ST8SIA3, STK26, SV2C, SYNJ1, SYNPR, TACR1, TANC2, TENM3, TMSB4Y, TNNC1, TNNC2, TNNI1, TNNI2, TSHZ2, TTR, UTY, VASN, VCAN, VWF, WDR7, ZCCHC14, ZFHX4, ZFY

Column: pone.0242773.s044.xlsx-s25_genelists_overlap-S1C
Genes (102): ABLIM1, ADIRF, AFF2, ALCAM, ANOS1, ARHGAP20, ATF3, BCAM, C1QA, CAVIN3, CCN2, CDH12, CDHR1, CDK2, CNN2, COL11A1, COL4A1, COL4A2, COL5A2, COLEC12, COXFA4L2, CRIM1, CUX2, CX3CR1, CXCL8, DDX3Y, DHCR7, DHRS3, EIF1AY, ENPP6, EPHA4, EPHA8, EPHB3, ERF, FCGRT, GAR1, GLI2, GMFG, HDAC9, HLA-E, HSPA2, IFITM2, IFITM3, INSIG1, ITGA2, KCNE4, KDM5D, KIF1A, KITLG, LAMB2, LDLRAD4, LGALS1, LGI2, LSR, LXN, MC5R, MGST2, MT-ATP8, NEK6, NEO1, NLGN4Y, NOTCH3, NPC2, NT5DC3, OLFML2B, OR7D2, PARM1, PCDH11X, PCDH11Y, PDGFRB, PLSCR1, PLXNA4, PMP22, PNPLA3, PRELP, PROCR, PROKR2, PSMB8, PTMS, PTPRT, RAMP2, RHOC, RPS4Y1, SASH1, SCD, SELE, SERPING1, SERPINH1, SPTBN1, STAC2, TCN2, TFPI, TIMP1, TMSB4Y, TNFRSF1A, USP9Y, UTY, VCL, VWF, YBX3, ZFY, ZNF423

Column: pone.0242773.s044.xlsx-s25_genelists_overlap-STC
Genes (161): ANGPTL2, ANLN, ANXA2, ARSI, ASF1B, BMP4, BMP5, C16orf89, CAVIN3, CD14, CD248, CD36, CD99, CDC42EP1, CDH5, CDK2, CDT1, CHODL, CHST14, CLDN11, CLEC3B, COL11A1, COL18A1, COL1A1, COL1A2, COL3A1, COL4A1, COL4A2, COL4A6, COL5A1, COL5A2, COL6A2, COL6A3, COLEC12, CPAMD8, CPXM1, CPZ, CRABP1, CTHRC1, CXCL12, DAB2, DDX3Y, DMRTA2, DPPA4, DSG2, DSP, E2F1, E2F7, EIF1AY, ENPP6, EOMES, EPHB4, ERBB2, ESM1, ESPL1, F13A1, FAM114A1, FBN2, FMOD, FN1, FOXC2, FOXM1, FZD2, GAS2L3, GJB2, GLI1, GLI2, GPNMB, H2BC11, HEY2, HJURP, HMG20B, HSPB1, HTRA3, IGF2, INSM1, IQGAP2, ISLR, ITGA2, ITGBL1, ITIH2, ITPRIP, KANK2, KDM5D, KIF18B, LAMA1, LAMA4, LRRC10B, LSR, MADCAM1, MCM3, MDFI, MDK, MELK, MFAP2, MFAP4, MFNG, MKI67, MMP14, MMP2, MRC2, MSX1, MXD3, MYBL2, NEUROD4, NFATC4, NID1, NID2, NLGN4Y, NOTCH3, NR2F2, OGN, OLFML1, OLFML2B, OLFML3, OSR1, PBX3, PCDH11Y, PCOLCE, PDGFRL, PDLIM1, PDPN, PIMREG, PLAT, PLXNC1, PROCR, PTGDS, QPRT, ROR2, RPS4Y1, S100A11, SERPING1, SERPINH1, SFRP2, SIX3, SIX5, SKA1, SLC22A6, SLC22A8, SLC6A13, SLC6A20, SOCS1, SPP1, STRA6, SVIL, SYDE1, TCF19, TEAD2, TGIF1, TGIF2, THSD4, TMEM132C, TMSB4Y, TROAP, TWIST1, USP9Y, UTY, WDR62, WNT6, ZFY, ZIC1

Column: pone.0242773.s044.xlsx-s25_genelists_overlap-STR
Genes (294): ABHD2, ADAM22, ADAM23, ADCY1, ADCY5, ADGRL2, AFAP1, AFF4, AHR, AKAP11, AKAP5, AKAP9, AKT3, ALCAM, ANK2, ANK3, ANKRD12, ANKRD45, APC, ARHGAP20, ARHGAP26, ARHGAP32, ASAP2, ASH1L, ASXL3, ATP2A2, ATP2B1, ATP2B2, ATP8A1, ATRN, ATRX, ATXN1, BDP1, C3orf70, CACNA1E, CACNG5, CADM2, CALN1, CAMK2A, CCSER2, CDC42BPA, CDH11, CDH8, CDKL5, CEP170, CHL1, CNNM1, CNTN1, CNTN4, CNTNAP2, CNTNAP3, CNTNAP5, COL25A1, COL4A1, COLGALT2, CRIM1, CSMD3, CX3CR1, DCHS2, DDX21, DDX3Y, DGKI, DICER1, DIO2, DIP2C, DLC1, DLG2, DLGAP2, DNM3, DOCK3, DPP8, DRD1, EGFR, EGR3, EIF1AY, ELMOD1, ENTPD3, EPAS1, EPHA4, EPHA7, ERC1, ETV5, FAM13B, FAM234B, FAT2, FAT3, FBXL17, FHDC1, FN1, FOXO1, FOXP1, FRAS1, FRMPD4, FRY, GABBR2, GABRB2, GABRG3, GAS7, GATAD2B, GNAL, GPD1L, GPD2, GPR155, GPR158, GPR55, GPR63, GREM2, GRIA1, GRIA2, GRM3, GRM5, GSTM1, GUCY1A1, GUCY1B1, HECTD4, HIVEP2, HOMER1, HPCAL4, HRH2, HSPA12A, IDS, IFNLR1, INHBA, IPCEF1, ITPR1, JMY, KCNA1, KCNAB1, KCNB1, KCNJ2, KCNK2, KCNQ5, KDM5D, KDR, KIAA0513, KIAA1549, KIF1B, KIF3A, KIF5C, KL, KMT2C, LAMC2, LATS1, LDLRAD4, LMO3, LMTK2, LONRF2, LPIN2, LRRTM3, LUZP2, MAN1A1, MAP1B, MAP2, MAPRE2, METTL21C, MGAT4A, MICAL3, MME, MRTFB, MTUS2, MYCBP2, MYO5A, MYO9A, MYT1L, NAV1, NAV3, NBEA, NCAN, NCOA1, NCOA2, NEDD4L, NETO1, NID1, NLGN4Y, NPAS2, NPNT, NR1D2, NR4A3, NRXN3, NTRK2, P2RY1, PCDH1, PCDH11X, PCDH11Y, PCDH7, PCDHB11, PCLO, PCSK2, PDE10A, PDE6H, PDE7B, PDGFRA, PDZD2, PDZD8, PHF24, PIK3R1, PLCB1, PLEKHA2, PPFIBP1, PPP1R9A, PPP3CA, PPP3R1, PRICKLE2, PRKAA2, PRKCA, PRKCE, PRRC2B, PTGFRN, PTPRD, PTPRJ, PTPRM, PYGO1, RAB31, RAPH1, RASGRF1, RFPL1, RGS7BP, RGS8, ROBO2, ROCK2, RPS4Y1, RPS6KA5, RYR2, SAMD12, SCN3B, SEMA3E, SEMA6D, SERINC5, SERTAD4, SHANK2, SHISA9, SIK3, SIRPB1, SKAP2, SLC12A6, SLC1A2, SLC23A2, SLC35F1, SLC4A4, SLC6A1, SLC9A7, SLIT1, SMG1, SMOC2, SNX29, SORBS2, SORCS3, SORL1, SPATA13, SPHKAP, SPOCK3, SPTBN1, SRGAP2B, ST8SIA3, STRIP2, SV2C, SYNJ1, SYNPR, SYT1, SYT10, SYT6, TACR1, TANC2, TBL1Y, TCF20, TENM1, TENM3, THRB, TLE4, TMEM131, TMEM181, TMSB4Y, TNR, TSHZ2, TSPAN9, TTLL7, TTPAL, TULP4, USP9Y, UTY, VCAN, VPS13D, VWF, WDR17, WDR7, YLPM1, ZCCHC14, ZFHX3, ZFHX4, ZFY, ZKSCAN2, ZNF37A, ZNF770, ZNF91

Column: pone.0242773.s044.xlsx-s25_genelists_overlap-V1C
Genes (47): ACSF2, ADAMTS15, ANXA11, BMP6, C1R, CCN2, CD14, CD248, CD4, CDKN1A, COL15A1, CPQ, CSF1, DDX3Y, EIF1AY, ELN, FBLN5, GEM, HLX, HTR2A, IGFBP4, IL32, JDP2, KDM5D, LAMC3, MFAP4, MRC2, NID1, NLGN4Y, OLFML3, PARP4, PCDH11Y, PCSK9, PRSS35, RDH10, RNASE1, RPS4Y1, SEMA3E, SPARC, SRPX, TMEM51, TMSB4Y, USP9Y, UTY, WIPF1, ZFP36L1, ZFY

Column: pone.0242773.s044.xlsx-s25_genelists_overlap-VFC
Genes (12): ATF3, CD163, CXCL8, EGR2, FNDC9, GPNMB, HBZ, MS4A6A, PCDH11Y, RPS4Y1, TTR, VCAM1

Column: pone.0242773.s044.xlsx-s25_genelists_overlap-A1C_1
Genes (9): ARL17A, ASCL2, KCNJ4, KCTD4, MDGA1, NANOS1, PLK2, SLN, SOHLH2

Column: pone.0242773.s044.xlsx-s25_genelists_overlap-AMY_1
Genes (54): ACKR3, ADRA2C, ANKRD9, ASCL2, ASPNAT, ATOH8, B3GALT6, BEST3, BTG2, C11orf96, CHST9, CITED4, CRLS1, EGFR, FAM181A, G0S2, GDF1, GP1BB, GRP, GSX1, HELT, HEY1, HSPB3, ID4, IGSF11, LKAAEAR1, MC4R, MFNG, MSTN, NDUFAF8, NICOL1, OLIG2, PCSK1N, PGP, PLAAT1, PLIN5, PRR7, QPRT, RARRES2, RASD1, SDF2L1, SDHAF1, SFT2D3, SIVA1, SLC39A3, SOX8, SP9, TMEM121, TMEM160, TMPRSS9, TPGS1, VIPR2, VWC2, ZNF771

Column: pone.0242773.s044.xlsx-s25_genelists_overlap-DFC_1
Genes (37): ACKR3, ACY3, ARL17A, ASCL2, ATP8A1, B3GNT2, BMP3, CA10, CNTN5, CX3CR1, DIRAS2, FAM135B, GPR37, GRIA2, GRIK2, GRM2, ID2, IL1RAPL2, IL34, KCNH8, KCNJ9, KIRREL3, KLHL1, NIPAL3, NLRP2, NPIPB15, PCSK5, PTGES, RBM11, RIPOR2, RORB, SLC4A10, SOHLH2, SYN3, SYNJ2, VSTM2A, YPEL2

Column: pone.0242773.s044.xlsx-s25_genelists_overlap-HIP_1
Genes (37): ARL17A, BCAS1, CA8, CHST15, FNDC1, FREM1, GPR139, GPR17, GPR22, GPR27, GREM2, HAPLN2, HES7, IL34, KCNJ9, KIF26A, KIRREL3, LRRC26, MAB21L4, MAPK15, MLIP, MST1, NTNG2, P2RY11, PABPC1L, PCDH8, PJVK, PROKR2, PTCH2, SBK1, SBSPON, TRIM74, TTC21A, UTF1, VWA3A, VWC2, ZNF497

Column: pone.0242773.s044.xlsx-s25_genelists_overlap-ITC_1
Genes (193): ABCD2, ABHD6, ACKR3, ACOT2, ACY3, ADAMTS15, ADORA1, ADTRP, AGTR1, AKR1A1, ALOX5AP, ARL17A, ARL17B, ARRDC4, ASAH1, ASCL2, ATP6V0B, ATP8A2, B3GALT2, B3GAT1, B3GNT2, BPNT2, BTBD1, C11orf96, C15orf61, C1GALT1, C1QTNF3, C1orf216, C9orf72, CABP7, CADM1, CAMK4, CCDC126, CHST15, CLVS1, CNIH1, COMMD6, COX6C, COX7B, COXFA4, CREG1, CRLS1, CSF1R, CSRNP1, CSRNP3, CTXN3, CX3CR1, CYRIA, DAB1, DACT1, DPY19L3, DRD5, DUSP1, DUSP2, EML1, EPB41L4A, EPHA7, EPHA8, EVI2A, FAM163B, FAM171B, FLRT2, FOLR2, FPR1, FRMD3, FRMD4B, GDF5, GET1, GLRX, GP1BB, GPD1, GPR12, GPR139, GPR21, GPR22, GPR27, GPR34, GPRIN3, GREM2, GRM2, GRM5, HBG1, HS3ST2, ID2, IER3IP1, IER5, IGFBP3, IGFBP5, IL10RA, IL33, IL34, KBTBD11, KCNA4, KCNAB1, KCNH2, KCNK12, KIRREL3, KLHL14, KLHL32, KPNA5, LAPTM5, LIN7A, LMO3, LPAR5, LRCH1, LRRC26, MAL2, MARCHF3, MASP1, MC4R, MEGF11, MPPED1, MRAP2, MRPL50, MYOZ2, NAPG, NEDD9, NELL2, NFYA, NGFR, NKAIN1, NPTX1, NR4A2, NR4A3, NSF, NSG2, NUAK1, NYAP2, OCA2, OMG, OTUD6B, P2RY13, PCOLCE2, PCSK9, PDYN, PELI1, PLA2G7, PLD6, PLK2, PLPPR5, PNPLA4, PPP1R3D, PTGES, RAP2A, RGS18, RIPPLY2, RNF182, RPL26, RPRML, RPS29, RPS4X, SDHAF1, SEC24D, SELPLG, SGMS1, SH2D4A, SHISA2, SIAH3, SIK1, SLAIN2, SLC35G1, SLF1, SMIM43, SPINT2, SRP9, STARD13, SULF2, SYN2, TENM3, TIGAR, TLE4, TMED7, TMEM108, TMEM119, TMEM160, TMEM161B, TMEM167B, TMPRSS13, TMSB4X, TOMM7, TRAPPC5, TREM2, TSHZ3, TYROBP, UBE2QL1, UQCR11, VSIG4, VSIR, VXN, WNT7B, ZCCHC10, ZNF181, ZNRF2

Column: pone.0242773.s044.xlsx-s25_genelists_overlap-M1C_1
Genes (22): AHR, AMIGO2, ANKRD63, ARL17A, B3GNT2, BRINP2, CARD10, CCDC85C, CNIH3, EGLN3, GPR37, IRF2BP2, KCNJ9, LIME1, LMO7, NHLH2, PARD6G, PCDH8, SHISA2, SLC25A29, SOHLH2, TRIB1

Column: pone.0242773.s044.xlsx-s25_genelists_overlap-MD_1
Genes (46): ACAP3, AKAP8L, ANKRD24, ANO8, ANXA9, B4GALNT4, BICDL1, C19orf81, CLK1, COL11A2, CPNE9, CRYGC, CRYGS, CYP2D6, EIF5B, FBRSL1, FTCD, GDPD3, HES4, HRK, INSL5, KIFC2, KRTAP5-1, LMNTD2, LUC7L3, MICAL1, MUC6, MYH7, OLIG3, PNN, RBM25, RBM6, RGS11, SFSWAP, SH2B2, SNX32, SOX12, SRRM3, SYCE1, TSHZ2, UPF3B, VN1R1, ZNF133, ZNF793, ZNF814, ZRSR2

Column: pone.0242773.s044.xlsx-s25_genelists_overlap-MFC_1
Genes (98): AHR, AKAP9, ALKAL1, AMIGO2, ARL9, ARRDC4, ASCL2, B3GAT1, B3GNT2, BCL11B, CARD10, CAV1, CCDC136, CCDC146, CCDC169, CFAP184, CLDN6, CNIH3, CNTN5, CORO2A, CTTNBP2, DAB1, DACT1, DLK2, EML1, FAM110B, FEZF2, FOSL2, FOXQ1, FRMD3, GDF9, GFRA2, GPR12, GPR37, GRIA2, GRIK2, GRM2, HSBP1L1, HTR4, ID2, IL1RAPL2, IL34, IQANK1, JMJD1C, KAZN, KCNH8, KCNJ9, KCNN2, KIF26A, KLF8, KLHL1, KRTAP3-2, LMO7, LRRTM4, MED13L, MEF2C, MSRA, MYO5B, NELL2, NFYA, NLRP2, NPIPB15, NPY4R, NR3C2, NR4A2, NR4A3, OPCML, OSBPL3, PCDH8, PCSK5, PIK3CD, PLCL2, PLK2, PTGES, QDPR, REEP6, RIPOR2, RORB, S100A10, SATB1, SERPINI1, SH3GL2, SOCS6, SOHLH2, SPHKAP, SPRR2A, SULT2B1, SYN3, TENT5A, TMEM178A, USP6NL, VSNL1, WASF1, WLS, ZNF385A, ZNF793, ZNF836, ZNF860

Column: pone.0242773.s044.xlsx-s25_genelists_overlap-OFC_1
Genes (103): AFDN, AHR, AKAP5, AKAP9, AMIGO2, ANKRD44, ANKRD50, ANKRD63, ASCL2, ASTN2, B3GAT1, B3GNT2, BCL11B, BRINP2, CARD10, CLMP, CNIH3, COL25A1, CPEB4, CPNE5, CTTNBP2, CX3CR1, DAB1, DACT1, DNM3, DSEL, ERC1, FAM110B, FAM117B, FAM135B, FGF18, FRMD3, GABRB3, GPR12, GPR37, GRIA2, GRIK2, GRIK3, GRK3, HS3ST4, ID2, IGSF3, IKZF2, IL1RAPL2, IL34, KAZN, KCNH8, KIAA0319, KLHL1, LMO3, LMO7, LRRTM4, LSAMP, MACROD2, MCTP1, MED13L, NFYA, NPR3, NR4A2, NRCAM, NSF, PCDH8, PCSK5, PDE8B, PLK2, PRDM8, PRICKLE2, PRKX, RIPOR2, ROBO1, RORB, SATB1, SHB, SIPA1L1, SLA, SLC17A8, SMARCA2, SOCS6, SOHLH2, SORCS1, SOX4, SPHKAP, ST6GAL2, SYN3, SYNJ2, TBR1, TIAM2, TNIK, YPEL2, ZFP69B, ZFX, ZNF117, ZNF248, ZNF300, ZNF33B, ZNF385A, ZNF471, ZNF493, ZNF557, ZNF793, ZNF836, ZNF84, ZNF860

Column: pone.0242773.s044.xlsx-s25_genelists_overlap-S1C_1
Genes (10): ADM2, ASCL2, B3GNT2, CBLN4, EGLN3, GPR37, KLF13, LRATD2, PARD6G, SLC25A29

Column: pone.0242773.s044.xlsx-s25_genelists_overlap-STC_1
Genes (20): ARL17A, ATXN1, CADM2, DOK6, FAM171B, FBXW7, FGF12, GPR22, KCNJ3, KRT31, LDAF1, MGLL, MKX, PDZD7, SLC35F2, SOHLH2, SYNDIG1, TNR, UBL3, VSTM2L

Column: pone.0242773.s044.xlsx-s25_genelists_overlap-STR_1
Genes (312): AAMDC, ACYP1, AGTRAP, AJUBA, AKAP14, ALKBH7, ANAPC11, ANG, ANKRD9, ANTKMT, ANXA1, ANXA2, AQP7, ARL6IP4, ARL6IP6, ASCL1, ATP5ME, BCL2L12, BCL7C, BLOC1S1, BLVRB, BMP8B, BOC, BOLA2, C12orf57, C14orf93, C1QL2, C1orf122, CAPS, CAPSL, CARD19, CBS, CCDC167, CCDC188, CCDC61, CCDC8, CCNB1, CCNDBP1, CCR10, CD151, CDC42EP4, CDCA4, CDKN2A, CDKN3, CEBPB, CENPK, CENPM, CENPQ, CENPW, CFAP107, CFAP144, CFAP299, CFAP300, CFAP45, CFAP77, CHCHD1, CHCHD2, CIB1, CIBAR2, CIMAP3, CIMIP2C, CITED4, CKS2, CLDN19, CLDN3, CLIC1, CMBL, CNIH4, COA4, COL9A1, COMMD4, CRB2, CRYGD, CTNNAL1, CXXC5, CYSRT1, DCXR, DEPDC1B, DERL3, DKKL1, DNAAF1, DNAAF3, DNAI1, DNLZ, DOK1, DPM3, DRC1, DSCC1, DUT, DYNLRB2, DYRK4, E2F1, EBPL, ECEL1, ECI1, EEF1D, EFNA4, EGLN3, EVA1B, FAM181B, FAM216B, FAM47E, FAM81B, FBXL15, FGFBP3, FIS1, FJX1, FLNC, FOXJ1, FST, FZD8, G6PC3, GINS2, GLYATL2, GP1BB, GP9, GPR39, GPX1, H1-5, H2AC11, H2AC20, H2BC26, H3C12, HACD4, HAT1, HES4, HES5, HES6, HIGD1B, HINT2, HLA-DPB1, HMG20B, HMGB2, HMGN2, HMGN3, HMSD, HOATZ, HPDL, HSD11B2, HSPB1, IAPP, ID1, ID3, IFI27L1, IFI27L2, IMPA2, INKA1, IRF3, ITGB3BP, KIF18A, KLHDC8B, KLHDC9, L3HYPDH, LAMTOR4, LFNG, LHX2, LMO1, LPAR2, LRRC23, LRRC26, LRRC46, LRRC75A, LRRC75B, LSM7, LYG2, MDFI, MDK, METRN, METRNL, METTL26, MFNG, MGARP, MID1IP1, MIF, MNS1, MORN5, MPST, MRPL53, MTHFS, MXD3, MYL6, MZT2A, MZT2B, NAA38, NANOS1, NDC80, NDUFA2, NDUFAF8, NDUFB2, NDUFB7, NEGR1, NFATC4, NICOL1, NKX2-3, NKX2-8, NME4, NMU, NR2E1, NR2F6, NT5C, NT5DC2, NUAK2, NUDT16, NUDT2, NUDT6, OBSL1, ODAD1, OIP5, ORMDL2, PAQR6, PBK, PCLAF, PDLIM3, PDZD7, PGAM2, PHB1, PHF19, PLIN5, PMAIP1, PPP1R17, PPP1R35, PSMB10, PSME2, PSRC1, PTTG1, PTX3, PYDC1, RAB32, RBBP8, REX1BD, RFX2, RHEBL1, RHOC, RIBC1, RMI2, RNASEH2C, RND2, RNF181, ROPN1L, RPP25L, RPS27L, RPS28, RSPH9, SAC3D1, SDF2L1, SDHAF1, SELENOM, SFR1, SFRP4, SHISAL2B, SIVA1, SIX5, SLC25A39, SLC27A5, SLC2A11, SLC2A4RG, SMDT1, SMIM5, SMO, SNRNP70, SOX2, SPA17, SPACA6, SPC24, SPMIP6, SPTSSA, STK33, SULT2B1, SYCE1L, TCF7L1, TEAD2, TEKT1, TIMM10, TMED1, TMEM120A, TMEM160, TMEM187, TMEM216, TMEM258, TMEM42, TMEM45A, TMEM52, TMX1, TNIP2, TP53I13, TPGS1, TRAPPC5, TREX1, TRIP6, TST, TTC29, TUBA1B, TUBB4B, TUBB6, TUSC1, UBE2S, UQCC3, VIM, VRK2, WBP1, XRCC3, YBX2, ZDHHC12, ZDHHC19, ZMYND12, ZNF114, ZNF219, ZNF511, ZNF593, ZNF688, ZNF771, ZWINT

Column: pone.0242773.s044.xlsx-s25_genelists_overlap-V1C_1
Genes (8): ARL17A, FTCD, KCNJ9, LTC4S, MYL5, PPP1R42, RRAD, SEC14L2

Column: pone.0242773.s044.xlsx-s25_genelists_overlap-VFC_1
Genes (29): AHR, AMIGO2, ANKRD10, ANKRD63, ARL17A, B3GNT2, BRINP2, CA8, CLMP, CNIH3, CTAG2, CTTNBP2, ENC1, FAM24B, GADL1, GRIA2, IKZF2, IL1RAPL2, IL34, KRTAP3-2, LMO7, NIPA1, NLRP2, PPP2R1B, RORB, SOHLH2, SPRY3, SYNJ2, ZFX
